Paper: PMC11887338
Source: Rummagene, which extracts columns of genes from supplementary tables. Genes are given as human symbols even where the study used another organism, and not in the table's order.

Column: 12967_2025_6177_MOESM1_ESM.pdf-0-gene
Genes (17): ACTB, CCSER2, CD274, GAPDH, IRF1, IRF2, IRF9, JAK1, STAT1, STAT2, STAT3, STAT6, STING1, TAP1, TAP2, TMPRSS2, TYK2

Column: 12967_2025_6177_MOESM1_ESM.pdf-1-Unnamed_0
Genes (22): HLA-B, IFI27, IFI44L, IFI6, IFIT1, IFIT2, IFIT3, IFNB1, IL6, IRF1, IRF9, ISG15, LGALS3BP, MYD88, NFKBIA, OAS1, OAS2, OAS3, OASL, STAT1, STAT2, TNFAIP3

Column: 12967_2025_6177_MOESM1_ESM.pdf-2-Unnamed_0
Genes (24): B2M, CALR, CANX, CD274, ERAP1, ERAP2, HLA-A, HLA-B, HLA-C, HLA-E, HLA-G, IFNG, IFNGR1, IFNGR2, IRF1, JAK1, JAK2, PSMB10, PSMB8, PSMB9, STAT1, TAP1, TAP2, TAPBP

Column: 12967_2025_6177_MOESM1_ESM.pdf-3-Unnamed_0; 12967_2025_6177_MOESM1_ESM.pdf-4-Unnamed_0
Genes (13): ADORA2A, ADORA2B, BTLA, CD274, CD276, CTLA4, CYBB, HAVCR2, IDO1, LAG3, PDCD1, SIGLEC7, VTCN1

Column: 12967_2025_6177_MOESM1_ESM.pdf-6-Unnamed_0
Genes (17): CCL2, CCL3, CCL4, CSF2, CXCL8, IFNG, IL10, IL12A, IL13, IL17A, IL1B, IL2, IL4, IL5, IL6, IL9, TNF
